Gene lists read by software from the paper's tables and supplementary files (Rummagene). Names were converted to human gene symbols, whatever the organism studied; row order is not kept.

Genes (138): PDE4B, PRKCI, VSIR, SLC5A1, SOAT1, CCNB2, B3GALNT1, CAPN2, TTK, TIAM1, DOCK1, TP53BP2, ZFP57, PPIH, DYNC2H1, HLCS, AMFR, BBOX1, STXBP1, LIG4, GEMIN2, PDE3A, PDE4A, RAP1B, PRKCE, MECOM, GPX3, XYLT2, CLDN19, MAP2K1, FERMT2, LYZ, ATG4C, RELA, CALM2, ZFPM2, STX7, ANK2, DDIT4, BRCA1, WT1, LIPC, MYL9, KIF25, SFRP1, HLA-DQB1, PRPF18, CPEB3, P3H1, NDUFS5, BICD2, PPARD, DBR1, RARB, PLA2G3, ADCY1, IL2RA, CHRM2, OGFOD1, HLA-C, LEPR, GSK3B, HLA-DRA, NMD3, CUBN, CACNA1D, CAB39, P4HA1, LRP5, NUDT21, ST3GAL1, NAPB, KIF20B, CAPN1, KCNMB2, PNPLA8, PNN, PRKCA, DDX10, AGO2, EIF4A3, PTPRN2, CHRM3, GEMIN6, GTF2H1, TNF, E2F3, BRAF, DDX39B, FHIT, SRSF7, HLA-DRB5, PARD3, LYN, GTF2F2, CDK6, UST, PDGFD, CAMK2D, KIF3C, AQP2, ATG5, SOAT2, HLA-DQA1, USP13, PLCB1, SYT13, RPTOR, COL16A1, PHETA1, GYS2, YBX1, AKT3, DDX51, GNAL, LTA, CHST13, CHMP5, GNG12, EYA1, GBA3, KIF16B, SIPA1, YWHAH, LAMB3, INIP, LSM7, ULK2, CPLX2, NUP107, SYT16, AQP1, GNPAT, ALS2, DCT, PDE10A, PPP2R2A, PRH1
Column: pone.0185244.s001.docx-0-Gene
Caption: analyses resulting in a combined list of 138 target CRSwNP genes from this study (**S1 Table**)  List of target genes from the top 20 gene-sets in the INRICH analysis.(DOCX)  Click here for additional data file

Paper: PMC5734761
